Paper: PMC5559170
Gene lists read by software from the paper's tables and supplementary files (Rummagene). Names were converted to human gene symbols, whatever the organism studied; row order is not kept.

Column: aging-09-1698-s005.xlsx-ANOVA_20131126-Unnamed_19
Caption: (8M-18M, 8M-24M and 18M-24M) and put them into the categories previously described. (Figure 5A, **Supplementary Materials S4.xlsx**)
Genes (1047): IFNGR1, ACP5, PDE5A, FST, CD200, XRCC6, KAT6A, CPB2, PPA1, ADGRE2, PRKCA, DNAJB1, GPI, NOTCH2, WIF1, TNFSF13B, VIP, PRSS27, ANP32B, CHEK2, MAPK8, IL2RG, CPNE1, COLEC12, CD22, NGF, IBSP, LBP, SOD2, SPINT2, CXCL5, CAMK1D, LGALS3BP, HIPK3, A2M, ADAMTS4, IL20, SERPINF2, PPIB, EPB41, GPNMB, CNTFR, FGF17, IL17RC, CD300C, CDH15, MATN3, TPO, CXCL11, CHST6, NCR3, TBP, ESM1, GPC2, NCK1, CCN4, RSPO2, ADGRG5, CCL28, IL1B, ANG, RGMA, CSF3R, EFNA4, ACP1, HPGD, TEC, ADAMTS5, PEBP1, MAPKAPK5, LGALS8, ANGPT1, JAG1, TXNDC12, PARK7, PDE2A, IL22RA2, FLRT1, VEGFA, CCL18, CDC42BPB, PRL, SERPINA3, TNFRSF14, PDE7A, FABP5, MDH1, SCARB2, NRXN3, SEMA6A, SORCS2, GNS, DYNLRB1, CASP3, NANOG, CA3, ADCYAP1, IFNL2, SPON1, NTRK2, THBS4, CCL7, RASA1, EFNB3, NCR2, LTA4H, CD209, MED1, STX1A, PRSS1, FGFR2, TNFRSF17, GZMA, CRLF2, TYRO3, EPHB6, CTF1, EREG, CBX5, FRZB, CCL24, FETUB, IL17A, EPHA1, PLAUR, FN1, CFP, PTK2, CDKN1B, IL4R, XPNPEP1, MDM2, CST3, AURKA, TK1, GDF9, IGF2R, HMOX2, F10, PSME3, CAMK2D, HNRNPA2B1, ARID3A, ASGR1, EIF4A3, TACSTD2, FCGR3B, RTN4R, FYN, PRKCB, XCL1, CCL3, KIR3DS1, MMP3, MMP1, CTSB, IGFBP3, KRT18, CD163, BCL2, CCL19, ANGPTL3, CRIPTO, ENG, SELE, TNFRSF9, IGF1, TNFRSF18, SCGB2A1, RGMB, GREM1, AK1, PAK6, UBE2I, ARSA, TNFRSF13B, THBS1, LGALS4, LEP, EPHB2, LRPAP1, ESAM, CNTN4, PTPN11, BGN, COL8A1, CDH3, HDGFL2, EPHA2, CSK, SERPIND1, IL13, APP, CA1, EEF1B2, PDE4D, MAP2K1, PFDN5, TPM1, PLA2G2A, SKP1, SCARF2, KLK14, CDH6, GFRA3, CAST, CST6, FCER2, TMPRSS15, MFGE8, AGER, ICAM1, EPHB4, OCIAD1, TGFBR2, CST4, PRSS22, TGFBI, KLK7, MMEL1, KPNA2, MASP1, SNRPF, PROS1, IL10, HJV, HMGCR, TNC, WFIKKN2, FGF10, S100A9, UNC5C, IL5, TNFSF11, SFRP1, OPCML, MEPE, MAPK12, MRC2, H1-2, DNAJC19, VWF, LRRTM3, PYY, FCN1, ANGPT4, CST7, EIF4EBP2, ADSL, HNRNPAB, SELP, UBE2N, CLEC1B, IL22RA1, C1S, METAP2, TNFRSF10A, TIMP3, HCK, IL19, ATP5F1B, PSME1, KREMEN2, TNFRSF25, AKR1A1, NME2, PDPK1, PTK6, CD70, PIGR, NME1, GDF5, SPHK2, ANXA2, UNC5D, ACVR1B, PSMD7, GDI2, KIT, BCAM, AGRP, PAFAH1B2, JAK2, PRDX5, PRKCI, SERPINC1, BMP7, PPY, FGFR4, BIRC5, ACVRL1, GOT1, LRRTM1, PLAU, IL36R, CAMK1, SH2D1A, LSAMP, CTSS, HAMP, AHSG, TIE1, GP6, LILRB2, CYP3A4, KLK8, ANXA1, TEK, NBL1, SLITRK5, PON1, PAK3, PTGS2, EPHA10, DKK4, NTRK3, EIF5, IL17RD, NACA, IL23R, CA4, HGF, CRK, C7, BMPER, PAPPA, FGF18, IL1RAPL2, CD226, TNFSF9, IFNG, BMP10, SLC25A18, SNX4, PLA2G7, GSN, COL18A1, DCN, CLEC11A, IL37, EIF5A, PGAM1, PLA2G5, HTRA2, UFM1, SERPINA4, PDGFRB, LTF, PECAM1, KLK3, BPI, IGFBP7, LY86, CXCL6, LTA, TNFSF14, IL1A, IGFBP2, PI3, CCL23, AZU1, DKK1, GRK2, CNTN2, CCNB1, PTPN2, L1CAM, MMP9, STC1, TNFRSF4, CTSG, LYN, TNFAIP6, IL6, ADAM12, PLA2G10, LCMT1, RAN, PPBP, RAC1, CDON, SPARCL1, ACAN, NOTCH1, MMP8, IL17RA, PSMA1, PDGFC, OLFM4, LIFR, IL20RA, BIRC7, PSMA2, GRN, PRDX1, TFF3, PAK5, FUT3, ICAM3, BCAR3, IGF1R, ALB, KNG1, OMD, IL13RA1, EPOR, ANGPTL4, TOP1, CD207, NOTCH3, SAA1, CD36, FGR, GCKR, CSF2, KIR2DL4, ENPP7, COMMD7, MBL2, APOA1, PGLYRP1, IL17D, C2, BST1, MAP2K2, ENTPD5, CNDP2, KLRK1, KLK11, SOD1, KDR, RBP4, FABP3, PGD, HSPA8, CFHR5, HDAC8, IL17F, PTHLH, CTSA, FGF8, CCN2, CST2, SCT, HMGB1, SIGLEC1, SLPI, MMP17, PDE9A, GPT, NXPH1, EGFR, C6, FCN2, CCL17, EPHA5, DUSP3, DSG2, PGK1, ARTN, ALCAM, INHBA, NCAM1, CHRDL1, IL24, IGFBP5, SIGLEC6, AIMP1, CLU, MSN, CCL22, CFB, IGFBP6, SGTA, GHR, MAPK11, CHEK1, PDXP, LGALS3, SCARF1, SERPINA7, LTBR, TIMP2, CSF3, CLIC1, CCL14, ICAM2, BCL2L1, HPX, PLAT, SEMA3E, CDH12, CA6, PLA2G1B, PCNA, GSTA3, LGALS2, KPNB1, TNFSF8, FLT4, APOE, CHST15, CXCL12, CXCL10, TFPI, FGF16, ERAP1, NRP1, MAPK13, NRG1, CCL20, CRISP3, CPE, KRAS, CFI, NTN4, GDF11, DKKL1, EHMT2, LAG3, PPIE, TPSB2, FGF1, CADM3, TNFRSF11B, IMPDH2, ADAM9, METAP1, EFNA5, CFL1, AGT, TBK1, CHL1, LMNB1, EDA, PCSK7, THBS2, PDIA3, WNT7A, DPP7, CXCL16, LCN2, FCN3, IL4, CD5L, HBEGF, APCS, IL11, KIRREL3, CCL13, SERPING1, BCL2A1, CD200R1, FGF7, AIP, PTPN1, REN, POSTN, CFH, AMHR2, CTSZ, PRTN3, CHST2, GFRA2, PLK1, ABL1, ELANE, IL7R, HSPA1A, GAPDH, PTN, PES1, CLEC4M, PKM, MAPT, SEZ6L2, ALPL, ASAH2, MMP16, GDF2, TKT, KLK12, TNFRSF19, NOG, CTSV, RPS7, PRKCQ, FAM107B, ESD, TYK2, SFN, CCL2, HAVCR2, BCAN, CCL8, ERP29, MSR1, TNFSF15, CCL21, CD80, SPHK1, HIBADH, NAAA, FGFR1, SPARC, PDE11A, FGFR3, DLL1, ARPP19, CA10, CST5, MATK, HSD17B1, AURKB, CTSH, RPS27A, APOB, PLCG1, CCL25, CXCL8, EPHA3, ITIH4, MIF, IL5RA, RAD51, KLKB1, GZMH, CKB, MAP2K4, AREG, FER, MET, IDUA, OSM, SPOCK2, TNFRSF13C, IFNA2, CCL16, JAML, HAPLN1, PLA2G2E, KIF23, ETHE1, CCL11, TNFRSF12A, TNFRSF1B, VEGFC, ICOS, IDE, ECE1, AIF1, ULBP3, RARRES2, SHC1, CSN1S1, APOD, NRXN1, ENTPD1, RPS3, CNDP1, CTLA4, FOLH1, MBD4, RTN4, CSF1, HP, PRLR, KYNU, FGG, UCHL1, NUDCD3, TPT1, HGFAC, STK16, GCG, BSG, BMP1, FCRL3, AMH, CD274, GFAP, TNFSF12, FGF9, MAPK14, IGFBP4, CNTF, LY9, IL6R, MPO, CD48, AMN, DDC, KLK13, HAT1, GRAP2, DMP1, PRKCD, CXCL13, IL17B, PLG, PDGFB, SBDS, MMP2, KIR3DL2, BMPR2, CSF1R, DIABLO, HSPD1, CKM, FGF12, COLEC11, FASLG, NTF3, MPL, LILRB1, EIF4G2, DYRK3, TNFRSF11A, CD33, NID1, FGF23, IL12RB1, STIP1, NRCAM, DKK3, PRSS3, GAS1, CYCS, MAPKAPK3, ARG1, RPSA, LYZ, NTRK1, CA9, MICB, MAPK9, SMPDL3A, IL16, IDS, TNFRSF21, RPS6KA3, ADAMTS13, KLK5, TNFRSF1A, ROBO2, PDGFA, ING1, GFRA1, DDR1, SHH, IL3, ENTPD3, EPO, SELL, IMPDH1, IL7, PPID, BIRC3, TYMS, DSG1, FGF19, DHH, IL27RA, SST, ANGPT2, FGF4, NR3C1, GZMB, PRKACA, TPSG1, FGF2, LCORL, POMC, ERBB4, CD84, IL18RAP, PTEN, MMP7, NID2, PDE3A, CCL3L1, P4HB, CHIT1, PPIA, ACE2, JAG2, CCL15, SSRP1, MMP10, ZAP70, UFC1, NR1D1, MMP12, BMP6, AFM, PIK3CG, PLXNC1, HS6ST1, DSC3, STK17B, PRSS2, PF4, SET, MICA, LRP8, CASP2, DLL4, SERPINA5, TNFRSF6B, NPPB, CDH5, CAPG, ERBB3, EDA2R, LPO, LYVE1, DBNL, SHBG, GNLY, CDC37, PA2G4, CFD, GSTP1, TNFSF18, ADAMTS15, CA7, ERBB2, ULBP2, BMX, MFRP, ULBP1, ACY1, MDK, NAGK, IL1RAP, GPRASP2, CMA1, CCL4L1, MAPK1, STAB2, C1QBP, ECM1, DDR2, SLAMF7, SRC, TPI1, AKR7A2, PSPN, SIGLEC7, UBE2L3, PPIF, CADM1, FGF5, INSR, IL17RB, CMPK1, ICAM5, HRG, PDCD1LG2, SERPINA6, NCR1, KLRF1, IL2, CTSC, ANXA6, IL25, ESR1, TPM2, CDH1, C9, SIGLEC14, CX3CL1, MB, CA2, TGFB2, RB1, CALR, PTPN6, DCTN2, BOC, MAPK3, CAMK2B, C1R, TLR2, KLK4, ABL2, FGF20, CRTAM, MATN2, TNFSF4, SEMA3A, LAYN, SERPINA1, DPT, SIGLEC9, LIN7B, PIM1, GP1BA, CAMK2A, EPS15L1, NLGN4X, JAM3, CTSE, VTA1, CCL1, FAP, DDX19B, PGF, JAM2, CCL27, MMP13, IL22, TNFRSF8, LDHB, CKAP2, CAMKK1, PRKCG, NAPA, COL23A1, IL6ST, CRP, SPTAN1, PRKCZ, LRIG3, VCAM1, TF, C5, TGFB1, SLAMF6, CD55, CCL5, FGF6, CSNK2A1, IL15RA, BDNF, TG, TNF, C3, RELT, TNFRSF10D, MAPKAPK2, TSLP, MMP14, HSD17B10, F11, YES1, RPS6KA5, CDNF, ROR1, CTSD, H2AZ1, CD27, POR, ADAMTS1, IL18R1, FSTL3, SPINT1, FLT3, TGFBR3, PRDX6, NAMPT, IL2RA, RBM39, EDAR, IL11RA, CD86, BMPR1A, CD4, KLK6, DYNLL1, MRC1, CNTN1, SPOCK1, INS, MST1R, ADIPOQ, IL12RB2, F9, FAM107A, CCDC80, NMT1, PSMA6, CD40LG, SERPINE1, CAT, B2M, AGR2, MIA, CA13, F2, F3, PROC, IL3RA, SIRT2, ROBO3, CST1, HINT1, IL1R1, TGFB3, GPC5, PDK1, IL18BP, TGM3, CXCL1, HNRNPK, CDH2, ARSB, SERPINE2, IL33R, OLR1, TIMP1, CASP10, CD109, CLEC7A, FLT3LG, SFTPD, F5, SYNCRIP, CFC1, LEPR, IL34, FUT5, MST1, NSFL1C, F7, LCK, IFNL1, DCTPP1, MSLN, BRF1, PROK1, CNTN5, DAPK2, IGFBP1, RET, FCGR1A, GPC3, RETN, NTF4, ICOSLG, LGMN, COTL1, FCAR, BTK, PTH, PPP3R1, IL10RB

Column: aging-09-1698-s005.xlsx-Sheet1-Unnamed_19; aging-09-1698-s005.xlsx-Making_Same_Format_PiCrust-Unnamed_19; aging-09-1698-s006.xlsx-Lipid_All_Sig_Proteins_Correlat-Shaded_columns_indicate_significantly_altered_lipids; aging-09-1698-s006.xlsx-Protein_Metadata_Correlations-Unnamed_0; aging-09-1698-s006.xlsx-Protein_OTU_Correlations-Unnamed_0; and 1 more
Caption: (8M-18M, 8M-24M and 18M-24M) and put them into the categories previously described. (Figure 5A, **Supplementary Materials S4.xlsx**)
Genes (55): EPHA2, CFB, RET, TNFSF15, KPNA2, IGFBP7, DKK1, CD48, ELANE, ACY1, TXNDC12, P4HB, DMP1, CBX5, CCN4, GDF11, COMMD7, LTA, HPGD, MIA, MATK, EDA2R, SAA1, NME1, ABL1, AMN, NR1D1, THBS4, C5, CSF3R, TNFSF11, CHST2, CA9, VEGFA, TNFRSF25, EPHA10, IL20RA, WIF1, ATP5F1B, IGF1R, PSMA2, FGFR3, CSN1S1, HAPLN1, MMP3, ERAP1, IL18BP, PDK1, NOTCH1, CNTN1, SIGLEC6, IL17RD, IL1B, PTH, ASAH2

Column: aging-09-1698-s005.xlsx-Group_2-Unnamed_19
Caption: (8M-18M, 8M-24M and 18M-24M) and put them into the categories previously described. (Figure 5A, **Supplementary Materials S4.xlsx**)
Genes (18): IL20RA, CHST2, ATP5F1B, LTA, HPGD, ACY1, COMMD7, NR1D1, KPNA2, PTH, FGFR3, ABL1, SAA1, IL18BP, ASAH2, EDA2R, CSF3R, TXNDC12

Column: aging-09-1698-s005.xlsx-Group_3-Unnamed_19
Caption: (8M-18M, 8M-24M and 18M-24M) and put them into the categories previously described. (Figure 5A, **Supplementary Materials S4.xlsx**)
Genes (20): MIA, CFB, EPHA10, ELANE, CCN4, EPHA2, NOTCH1, IGF1R, CD48, GDF11, CA9, P4HB, WIF1, THBS4, MATK, HAPLN1, DKK1, IL1B, CNTN1, PDK1

Column: aging-09-1698-s005.xlsx-Group_4-Unnamed_19
Caption: (8M-18M, 8M-24M and 18M-24M) and put them into the categories previously described. (Figure 5A, **Supplementary Materials S4.xlsx**)
Genes (24): HPGD, TNFSF11, MMP3, PSMA2, ASAH2, IL20RA, SAA1, SIGLEC6, CSN1S1, ERAP1, ABL1, DMP1, NR1D1, CBX5, EDA2R, CSF3R, IGFBP7, PTH, NME1, LTA, RET, C5, AMN, IL17RD

Column: aging-09-1698-s005.xlsx-Group_6-Unnamed_16
Caption: (8M-18M, 8M-24M and 18M-24M) and put them into the categories previously described. (Figure 5A, **Supplementary Materials S4.xlsx**)
Genes (6): ASAH2, TNFSF15, PTH, EDA2R, VEGFA, NR1D1

Column: aging-09-1698-s005.xlsx-Group_6-Unnamed_19
Caption: (8M-18M, 8M-24M and 18M-24M) and put them into the categories previously described. (Figure 5A, **Supplementary Materials S4.xlsx**)
Genes (7): TNFSF15, VEGFA, NR1D1, EDA2R, ASAH2, AMN, PTH

Column: aging-09-1698-s005.xlsx-ReorganizedIntoCategories-Unnamed_12
Caption: (8M-18M, 8M-24M and 18M-24M) and put them into the categories previously described. (Figure 5A, **Supplementary Materials S4.xlsx**)
Genes (38): IGF1R, EDA2R, CD48, ERAP1, NR1D1, ACY1, CFB, PSMA2, ATP5F1B, CNTN1, NME1, P4HB, TNFSF11, TNFSF15, CHST2, PDK1, PTH, DKK1, HBB, HPGD, TNFRSF25, AMN, CBX5, VEGFA, MMP3, ELANE, ABL1, FGFR3, LTA, KPNA2, IL1B, IL17RD, DMP1, IL20RA, NOTCH1, ASAH2, C5, MATK

Column: aging-09-1698-s006.xlsx-Lipid_All_Sig_Proteins_Correlat-Unnamed_1; aging-09-1698-s006.xlsx-Lipid_All_Sig_Proteins_Correlat-Unnamed_9
Caption: direct infusion mass spectrometry as described previously [32] (materials and methods, data tabulated in **Supplementary Materials, S5.xlsx**)
Genes (10): IL17RD, ATP5F1B, ERAP1, CBX5, EPHA10, TNFSF11, GDF11, NOTCH1, P4HB, IGF1R
